Paper: PMC6479761
Source: Rummagene, which extracts columns of genes from supplementary tables. Genes are given as human symbols even where the study used another organism, and not in the table's order.

Column: main.nxml--Gene
Caption: In addition to miRNAs directly targeting genes involved in cancer cell glycolysis, summarized in **Table 1**  Summary of miRNAs directly targeting glycolytic enzymes and transportersGLUT1GLUT2GLUT3GLUT4HK1HK2GPIPFKALDOAGAPDHTPI1PGK1PGMENO1PKM2LDHAMCTs
Genes (14): GAPDH, SLC2A1, LDHA, SLC2A4, SLC2A2, HK1, GPI, ENO1, PKM, ALDOA, SLC2A3, PGK1, HK2, TPI1
